Paper: PMC8306236
Gene lists read by software from the paper's tables and supplementary files (Rummagene). Names were converted to human gene symbols, whatever the organism studied; row order is not kept.

Column: 13020_2021_473_MOESM2_ESM.xlsx-Sheet1-Unnamed_2
Caption: bipartite network is helpful for understanding the molecular mechanism of chemical action. However, only **2**  Additional file 2. Table S2. Known and predicted component-target interactions
Genes (308): ABCB1, ABCB11, ABCC1, ABCC2, ABCC3, ABCC4, ABCG2, ABL1, ACE, ACHE, ADA, ADH1A, ADH1B, ADH1C, ADK, ADORA1, ADORA2A, ADORA2B, ADORA3, ADRA2B, ADRA2C, ADRB1, ADRB2, ADRB3, ADSS2, AGTR1, AGTR2, AHR, AKR1B1, AKR1B10, ALDH2, ALOX12, ALOX15, ALOX5, ALPI, AOX1, AR, ATAD5, BACE1, BBOX1, BCHE, BRCA1, CA1, CA12, CA14, CA2, CA4, CA5A, CA5B, CA6, CA7, CA9, CACNA2D1, CAMK2D, CBR1, CCKAR, CDK1, CDK2, CDK4, CDK6, CFTR, CHEK1, CHRM1, CHRM2, CHRNA1, CHRNA4, CHRNA7, CISD1, COMT, CPA1, CPA3, CRABP1, CSNK2A1, CSNK2A2, CSNK2B, CTDSP1, CTH, CXCR4, CYP19A1, CYP1A1, CYP1A2, CYP1B1, CYP2A6, CYP2C19, CYP2C8, CYP2C9, CYP2D6, CYP3A4, DAO, DAPK1, DHFR, DHODH, DNM1, DPP4, DPYD, DUSP3, EDNRA, EDNRB, EGFR, EGLN1, EPHB4, ESR1, ESR2, ESRRA, ESRRB, ESRRG, F10, F2, FABP3, FABP5, FBP1, FBP2, FDFT1, FDPS, FLT3, FTO, FYN, GAA, GALR3, GBA1, GCK, GGPS1, GLI1, GLI2, GLI3, GLO1, GLP1R, GLRA1, GLRA2, GLS, GPBAR1, GPER1, GPR132, GPR183, GRIK4, GSK3A, GSK3B, GSTK1, HDAC9, HIF1A, HMGCR, HPGDS, HSD11B1, HSD11B2, HSD17B1, HSD17B2, HSD17B3, HSP90AA1, HSP90AB1, HSPA5, HTR1A, HTR1B, HTR1D, HTR2A, HTR2B, HTR2C, IDE, IFNB1, IL2, IMPDH1, IMPDH2, INMT, ITGAL, KCNH2, KDR, KIF11, KLF5, LPAR3, LSS, MAN2A1, MAOA, MAOB, MAP3K8, MAPK10, MAPK14, MAPK3, MAPT, METAP1, METAP2, MGAM, MIF, MME, MMP2, MMP7, MMP8, MMP9, MPO, MTNR1A, MTNR1B, NCOA1, NCOA3, NEU3, NFE2L2, NLRP3, NMUR2, NOS1, NOS2, NOX4, NPC1, NQO2, NR0B1, NR1H4, NR1I2, NR1I3, NR3C1, NR3C2, NR5A1, OGA, OPRD1, OPRK1, OPRM1, OXER1, P2RX1, PARP1, PDE10A, PDE2A, PDE3A, PDE3B, PDE4A, PDE4B, PDE4D, PDE5A, PDPK1, PGR, PIM1, PLA2G1B, PLAU, PLK1, PNMT, PNP, POLB, PPARA, PPARD, PPARG, PRKCA, PRKCB, PRKCH, PRKCI, PRKN, PRSS1, PSIP1, PTGFR, PTGS1, PTGS2, PTP4A3, PTPN1, PTPN11, PTPN2, PTPRA, PTPRB, PYGL, RAB9A, RARA, RARB, RARG, RBP4, RELA, RGS16, RGS19, RGS8, RORA, RORC, RXRA, SAE1, SERPINE1, SHBG, SI, SLC10A1, SLC10A2, SLC22A1, SLC22A3, SLC22A6, SLC2A1, SLC5A1, SLC5A11, SLC5A2, SLC5A4, SLC5A7, SLC6A2, SLC6A3, SLC6A4, SLC7A11, SLCO1A2, SLCO1B1, SLCO1B3, SMAD3, STAT3, STS, TAS2R31, TBXAS1, TDP1, TH, THPO, THRA, THRB, TK1, TLR2, TNKS, TNKS2, TP53, TRPC5, TTR, TYR, UGT1A1, VDR, WEE1, XDH, YWHAG

Column: 13020_2021_Article_473.nxml--Target; 13020_2021_473_MOESM3_ESM.xlsx-Sheet1-Unnamed_2; 13020_2021_473_MOESM4_ESM.xlsx-Sheet1-Supplementary_Table_S4_The_glide_gscores_of_cross_docking
Caption: The Gscore values of seven predicted CTIs were listed in Table **1**  The Glide Gscores of seven PCTIsCDK1MMP9PPARDPPARGPTGS2SERPINE1
Genes (6): CDK1, MMP9, PPARD, PPARG, PTGS2, SERPINE1
